Paper: PMC9487752
Source: Rummagene, which extracts columns of genes from supplementary tables. Genes are given as human symbols even where the study used another organism, and not in the table's order.

Column: KVIR_13_2117762.nxml--Gene_name
Caption: [36], ILDR1 [37], MCF2L2 [38], AMIGO1 [39], HMGB1 [40], IGFBP7 [41], and RBM17 [42] (**Table 2**)  The screening of proliferation associated genes potential regulated by MbovP475CRYABILDR1MCF2L2AMIGO1HMGB1IGFBP7RBM17
Genes (7): AMIGO1 CRYAB HMGB1 IGFBP7 ILDR1 MCF2L2 RBM17
